Paper: PMC6284737
Source: Rummagene, which extracts columns of genes from supplementary tables. Genes are given as human symbols even where the study used another organism, and not in the table's order.

Column: oncotarget-09-36273-s007.xlsx-supplementary_table_8-Gene_ID
Caption: and 2. There were 7054 mutually regulated transcripts, 1437 only regulated by ERβ2 and 12**8**
Genes (1137): ICE1, ZNF512B, PARD3, UBE2E1, GLCCI1, ACVR1C, GABRB3, CIP2A, IL21R, SORCS2, FAAP100, ZNF525, C10orf88, ABLIM1, RGS6, ZNF275, RILPL1, TFAP2C, CIRSR, FAM133A, NPEPPS, RNF43, CARHSP1, NFKBIB, PHTF2, SACM1L, SAMD1, EMILIN1, ZNF433, WSCD1, SLC2A10, CACNB3, RAB11FIP1, DPYSL2, TMA7, NAP1L3, RNF123, EIF3H, ABCF2, CARF, NDUFA5, RNPEP, TMEM179, PDIK1L, SLC37A2, KLHDC10, CDNF, H3-5, GBA2, ARMCX2, KMT2B, ST3GAL3, LYST, FIS1, KCNJ2, IL23A, PTBP1, PARD6A, LMF1, LRSAM1, YY2, REEP6, TLCD4, FKTN, TARBP1, TMEM101, OTUD3, MRI1, MPST, CEP95, IL17RD, ZNF875, KIAA0232, PDE6A, ZRANB1, PCDHGA10, NLGN3, JAKMIP2, ACADS, HIBADH, PEX11G, EXOSC6, NAIF1, TLE3, MAPK8IP1, MAGT1, VWA5A, QTMAN, RMI2, DENND2B, IRF3, ATL3, EEF1AKMT2, MEF2D, RPP38, MEX3A, B3GNT9, COPS7A, PFN1, PAX1, STXBP1, FNDC8, AGGF1, MTHFD1L, PBXIP1, UBR4, PTCD1, CEP19, CCDC66, PCOLCE, GNPDA1, FAM50A, IL17RA, SLC66A1, TRIM68, DSC1, QRICH2, GLB1L2, RNF181, FOXM1, RHOV, MIS18BP1, KREMEN2, SLC19A1, RPS27L, R3HCC1L, PDGFD, APLF, TRAPPC14, GOLGA1, PRIM1, DUSP15, SPG21, PBRM1, LAMP1, AOC3, GCHFR, NR4A1, FAAP24, PCLO, TJP2, CPM, GSTO1, RPS12, SPMIP5, SLC6A17, GABARAPL1, GTF2IRD1, CFAP119, ADAMTS8, IRGQ, ESAM, RTCA, GPN3, RSPO2, OAZ3, XPC, DDX19B, OGG1, KPTN, ADA, MGST2, SHMT2, ATXN10, KCNQ1, SPCS2, RWDD3, QRICH1, MACO1, YTHDC2, FGD3, FSTL4, XPO4, CENPN, NOS1, NEXMIF, RHNO1, SLC17A9, RABEPK, DNA2, H2AX, NT5DC2, TMEM187, STK38, WDR35, OPTN, ATF3, SKIL, COL7A1, EXT1, TECR, HES2, TLX3, BLOC1S1, AFAP1L1, ILKAP, PLXNB2, OTUD1, FAM222A, JUN, PRIMA1, SLC25A33, DLGAP1, NKX3-1, KCNIP4, SEC23A, ABHD12, COX7C, SLC25A27, KCNQ5, PEMT, MBD4, BRK1, TMPPE, PRMT6, PREB, LRRCC1, CCDC7, FZD5, MIS12, BRAF, VAX2, KCND1, ZKSCAN1, CCDC12, PRKCZ, ZNF852, PLAGL2, IFITM10, NPAS3, KRTAP19-1, CCNE2, VSIR, MACROD2, CCDC87, GOLGA4, PODXL2, DNASE1L2, ACSF2, SESTD1, FERMT2, ULK1, GOLIM4, SPRED3, PRKCSH, FHAD1, MYBL2, SH3BP5, EYA1, MYOM1, STX7, ASL, RNPS1, TAOK2, ACTR8, SEPHS2, RELT, GZF1, ZNHIT2, METAP2, BAIAP2, ZNF572, SBDS, ATP8B3, DLL3, AIG1, FAM181B, PTGR2, FAM174B, SEMA5B, TUFM, CELF5, ATP7A, FASN, TYW1, MNS1, PRRC2A, PCNA, GPR27, EGLN1, CDH4, BUD23, PSMC2, IGSF1, ABT1, CCDC88A, VPS54, LANCL3, PLEKHJ1, ZNG1E, PRORP, GLI3, RAD21, OLFM1, TRAM1L1, ABCA3, FAM86B1, GALNT10, DUSP10, IDH1, ZNF274, SLC12A8, GFRA2, PRRX2, OVCA2, RERE, ZC3H7B, PSRC1, BLNK, MAP1LC3C, PRUNE2, RPL14, MRPS33, JAK2, TRPC1, MTOR, KCNJ14, GPC2, DHPS, ENTPD2, NUDT2, ACTR3B, DNAH1, CNFN, FKBP8, GMPPA, SYNCRIP, PRKCD, ZXDC, SELL, SAMD12, SEMA3F, ATP6V0C, PRUNE1, RBM28, SEMA3D, PCNX4, OPRD1, POLL, PCDHGA6, RIPK4, CDKL1, SLC25A12, SHCBP1, LRRN3, NKAP, NR2C2, URM1, ZNF780B, SLC66A3, TRAIP, EGFL8, ZNF35, GLT8D1, IVD, DARS1, KDM5A, GFPT2, TK2, HYAL3, PADI3, IQCK, VAV1, ADM5, ZBTB21, PDXP, DUSP1, RARS2, C17orf100, TBC1D10B, NOP9, NPTX2, FBXO48, LRRC45, FRMD5, XRCC2, HSD11B2, FSTL3, ZCCHC14, AK1, FDXR, PTGR3, ABR, TMEM225B, ZNF789, GNL3, ZC3H15, BRD1, DAD1, INPP5D, SCNN1D, EXOC6B, WDR31, CAVIN2, IFNGR2, DRG1, IRAG1, MRFAP1, ANKRD28, SKOR1, AGO4, CCDC160, PXMP4, MAP3K12, RAPGEF2, BDNF, IGSF21, CNNM2, ANKRD12, ZC3HC1, ATOSB, INCENP, CCDC32, GCC2, ZNF197, DNAJC5G, TJP3, COMMD1, SLC44A5, EMD, ATP2B3, PPP4R3B, PGAP6, TMA16, TMEM120A, TOP6BL, PRKCA, HEMK1, CSTB, PGP, CHPT1, CCNF, KRCC1, PLEKHA1, JMJD7-PLA2G4B, AP1AR, MPZL3, LPL, CRELD2, IGF2BP3, MAD2L2, POT1, STARD10, UGP2, RFTN2, CYP2E1, SEC23B, ANKRD1, MCOLN1, DCP1A, SARM1, ANKAR, RAB42, RHBDD2, CASQ1, HOXD1, RASSF6, ARHGAP22, RBM15B, SS18L2, TMEM182, KIF16B, IL10RA, YME1L1, E4F1, DNAL4, CCDC25, C6orf132, C8orf82, ATP5F1C, EHBP1L1, HEG1, CFAP184, SCAND3, EBPL, DMRT3, BID, CYP4F22, DAND5, FUT1, FAM90A1, GLYCTK, FAIM, STARD4, TPD52L1, TADA3, CARMIL1, ATRIP, NUDT15, CLK1, KDM5C, TMEM115, RECQL, VKORC1L1, THNSL1, HDHD5, ABCA5, ZNF354B, ALYREF, MYO9A, ZNF804A, BRPF1, PHF6, CPSF2, ATG10, PRX, CRTAC1, KCNH6, DPH6, TMTC3, SHMT1, SPRY3, NAIP, PIM3, RFT1, IMPDH1, PLSCR3, SYNE3, SLC22A23, KIF21A, TMEM248, ZNF8, NCAPG2, ULK4, COX7A2, PMPCB, SLC44A1, EID2B, TOP3B, NEURL4, NECTIN4, UQCC2, CFAP68, DAG1, RIPOR2, NAB1, SOD1, TAX1BP3, HEY1, MANEAL, NOXRED1, HSPA6, CHCHD3, GJA8, RAF1, SLC26A7, GSTM4, SYN3, TLE1, SUCLG2, NEK1, D2HGDH, ZNF449, PTPA, TMEM60, OBSL1, ZBTB4, BEST1, ATP6V0B, SALL4, DNAH17, IQCB1, LMO4, SPCS1, HYAL2, PTPN1, ROM1, RHOA, SLX4IP, PLEKHM2, FAM193A, COL21A1, CYP2D6, MAPK6, ADAMTS5, NEU1, ERMARD, RBM41, PPIP5K1, AP4M1, SEC13, CRCP, AP3B2, MTPN, DALRD3, RTN2, STK4, PALM2AKAP2, NDUFA6, SBF1, MIF, APP, CCDC14, STMP1, BAIAP2L1, CCDC163, PDAP1, AMOTL2, ZNF436, SCAMP3, MAPKAP1, KLHL31, TRABD, OXLD1, MAML1, CANX, GSK3A, PVALB, NUDT18, PAQR6, SMCO4, CMTM8, CPLANE1, B3GNT7, SLC6A16, RNF41, EI24, CLASP2, PDE4C, DMGDH, ATOX1, AAMDC, ASB11, PPM1F, SUN2, SMG5, PDE3A, PCDHGA7, MED16, ATP6AP1, AZI2, C1orf115, HAGHL, WDR77, RNF139, TTBK2, HESX1, ROR1, ZNF462, GCLC, CCDC78, CBLN3, DDX23, NMT2, MINAR1, EML5, TRIM28, GAL3ST1, ADAMTS3, ZNF281, MATN3, GALNT13, CBX8, TJP1, PLA2G4A, CPLX1, BAD, PLXNA4, NTAQ1, PELI3, SYT13, RPSA, TMOD1, FBXL13, ARL6IP4, PAK3, ASTN1, ARPC1A, OXR1, SND1, CCDC89, CLCN5, ZCCHC3, RAB11FIP2, PHPT1, SEC22C, GJD3, TBK1, PCYOX1L, POM121, RNF168, GTF2I, LARS2, PIN4, GCNA, THRA, ZNF658, GLMN, DNAJC22, COIL, HABP4, RGS9, MAN1B1, NMRK1, FLI1, GRIK2, MYO19, MNT, VSTM4, RFWD3, TMEM14C, C19orf12, SLC4A2, CYP4X1, IL6ST, HECTD4, ERBB2, SPAG16, FBXO36, TAMM41, ZC3H6, EXOC4, NUDT11, LNX1, VAT1, GNB1L, ACY1, HARBI1, ZNF540, GSC, MROH6, GP1BB, COPS6, BPHL, RNF169, BNC2, SLC16A8, IRF2BP1, ESPL1, MED7, TBC1D31, LPAR3, ZNF322, CLEC11A, GPS1, RFNG, DQX1, SH3GLB1, NDUFAF8, EFNA1, GDF11, ZDHHC21, SAP30L, TMEM253, ATG9A, CKAP5, DCPS, DENND1A, SMYD3, NPRL2, RXRA, DYNLT1, ADM, MYO1F, PDZK1, ZCCHC17, C19orf81, AKIRIN2, NUDT13, ATXN3, ZKSCAN2, THBD, SIGLEC16, SNU13, ING4, TPGS1, BTD, STT3B, EPAS1, FAM3C, LCTL, SDHAF1, SCN3B, SHISA5, GPSM1, EBLN2, PITHD1, EEF1E1, RTL10, OXNAD1, CHD3, HLA-DRA, BST2, SLC50A1, RIBC2, ARSG, ZDHHC12, PRDM15, MRRF, SLC7A5, SYT14, BTBD9, FOXQ1, ZNF846, PLAT, DBF4, BBS5, MOCOS, MGAT5B, RAB36, LPGAT1, COL6A5, ARHGEF6, PDXDC1, XRN2, ZNF3, YPEL5, DNAJC2, PRSS27, SGPL1, BARX1, RNF113A, RIBC1, XPNPEP1, CCDC51, GIGYF1, ASB14, CTNNBIP1, KLF7, MAPK1, FBXL8, BRD9, TAF13, NT5DC1, CD58, POLR1C, PRKCB, PLPP4, ESX1, THYN1, TP53BP1, FUCA2, TIA1, C12orf60, SOCS5, EIF3CL, HNRNPLL, DDB2, DDAH2, AEN, E2F5, SLC25A40, HYOU1, GDNF, SETMAR, NR1H3, EGLN3, BAG1, RABGAP1, CYB561D1, CYTH1, PLA2G4C, POLR2K, INO80D, RNF39, HOGA1, GAS2L1, TSC22D4, STARD5, SFXN1, FHIP2A, ATG16L2, BAZ1A, UQCC6, GPAM, RBM6, WIF1, KAT6A, WDR82, PXK, SNRPB, PTCHD4, WASL, ANO4, ZBTB48, PRRG4, PHF11, STX3, SELENOO, RPL19, MCMDC2, RNF103, RINL, TMEM201, ERCC4, AP1B1, GPX1, SLC15A1, ZNF414, TRAF3IP2, ADAM9, SLC16A6, ELMOD1, SNX4, RCC1L, HERC6, TLE5, CKMT1B, SLC25A22, SNX9, CSNK1D, TRPV3, MOG, ABHD15, SERPINI1, MEN1, HELZ, MAGEC1, STEAP2, ZNF133, CACNA1I, OXSR1, HCAR1, PCBP3, POM121C, TIGD2, DAPK3, GNAZ, ERV3-1, USP12, PFKM, FOXI3, ATXN7L1, THUMPD3, NANOS1, TRUB2, RPL35A, TMEM38B, AKR7L, SFT2D3, CASTOR2, ALOX15B, CCDC73, MELTF, TRAF1, LBX1, SH2D3C, IP6K2, STOM, RUMY1, PNPLA8, TPI1, ACAA1, MRPL50, RPRML, AKNA, INTS9, CAST, BLMH, CELSR3, SLC1A2, CRYL1, BEX5, KCTD6, LOXL4, GPER1, LIMD1, NRP2, ANO10, ARHGAP42, IFT25, TLNRD1, RNF5, FAT1, ST7, USP9X, ARHGAP28, ELK3, ARL1, CHRNB4, VWDE, MTA2, TUSC1, SRRD, CRYZ, STEAP3, PDE4D, ZNF45, BBS1, GTF2IRD2, BMF, QKI, LIMK1, BTN3A2, FKBP5, PIGH, SULT2A1, ZBED11, WDFY2, IFRD2, MPP7, PRR16, ZBTB40, NDUFA7, EIF2S3, ZNF318, TSSK6, CAPN6, STX5, OXSM, WHAMM, POLR1A, ZFYVE28, TEX264, TMPRSS6, ZNF257, USP27X, POGK, CYRIA, PCDH11Y, CCDC57, CASD1, RNF31, PHF7, TCAIM, TINCR, STYXL1, NAPEPLD, EAF1, PUM3, TRPV1, ZNF630, HDAC3, CARD14, FOXP1, CAMKK2, LIG1, FRMPD4, STAU2, SPIRE2, JAGN1, BAX, DGCR8, BRIX1, TBX1, GLB1L3, ATF7IP2, TEX19, HMMR, PCDHGA4, USP4, CAPZA2, ATG5, TRPM4, TSPYL2, TRIP11, ALDH3A2, SLC22A5, RPLP0, GPR176, MMP24OS, POF1B, DUS1L, MLLT6, TXNDC11, GPD2, SLC6A11, PHF21B, FAM216A, ATP6V0D2, UBE2L3, CDCA7L, RHEB, ATPSCKMT, ZNF286A, CLK4, BAALC, MAP7D2, TRAPPC2L, TMEM8B, OR51E2, NLRC4, H1-10, ZNF208, NBPF9, WDR97, TEPSIN, IGSF11, FOSB, TUT7, RTL9, NBEAL2, SZT2, ICA1L, GPRASP1, USP51, C1orf167, LRRFIP2, DNAJC14, PRRC2B, NDST4, ZDHHC18, AKAP6, DGKK, CNOT7, PPP4R2, NCKAP1L, SUCLA2, SORL1, FRZB, ZNHIT1, SMC1A, FAM219A, BFSP1, TUBB2A, SHANK2, DUT, ORC5, RXRG, ZNF764, GABBR1, U2SURP, PCSK1N, CAPNS1, RINT1, GRM8, CRAMP1, PLPPR4, CHRDL1, MTSS2, GATAD1, IMPDH2, KCNN3, GFRA3, AMT, SMARCA4, TOP2B, PRRT1, CAP2, ZNF808, RBM38, MRPS25, APEH, MAGEB2, PDK3, SDSL, RBM27

Column: oncotarget-09-36273-s006.xlsx-supplementary_table_7-Gene_ID
Genes (1289): ZNF92, PIMREG, TNFRSF10C, BAGE3, GNL3L, UPRT, SIN3B, HBQ1, EMC9, ABHD17C, TAF1, RPL10, MED27, FBN3, PSMD6, SLC39A3, ATP1A1, TTYH1, FGF17, IFFO2, CFAP410, GPALPP1, PACRG, WNT2, KRABD4, ATAD3B, NPR1, ATP5F1E, CXXC5, MICU2, STAT6, ZNF385B, GMCL1, GEMIN4, PCDHB2, EID1, ZBTB38, CALCRL, CCDC86, SLC9A1, PM20D2, KIF12, HM13, TIMM17B, NPTXR, TTC9C, ZMYND8, KMT2C, CPEB2, SUMF2, CDC5L, WWC2, NAALAD2, ILRUN, CDR2L, PKIG, ZHX2, AURKA, KANTR, ANKMY2, BRWD3, MAP4K2, C5orf34, TP53RK, ACOT2, MID1IP1, N4BP2L2, PRPF6, TSTD3P, RSBN1L, MZT2A, PRELID3B, CDK15, PCNP, ZNF786, RIMKLA, DNAAF4, NR3C1, KALRN, PIM2, ENO2, VCF1, AAR2, STON1-GTF2A1L, HEBP1, UBE2B, WWP1, MRE11, LIAT1, CPS1, SSRP1, PMF1-BGLAP, EML4, TBC1D9, ACOT7, EIF2S2, CCKBR, MUC15, VCAN, PPP5C, CLMN, RASA4, GNA11, KIAA0930, LTO1, ENTPD6, RNF187, GOLGA6L9, MANSC1, NRM, PHYKPL, IPO9, MFHAS1, GATAD2A, HACD1, PLGLB1, IFNLR1, C1orf35, TRIM39, MPHOSPH9, PLEKHA3, GLRB, MAP3K10, RTKN, CC2D1A, ZGRF1, MLST8, PNO1, MTM1, POTEM, TECPR1, SF3B5, RPA1, PPP6R2, DIAPH2, DAGLB, OGFR, TIGD5, VCF2, MVB12B, WDR5B, SAA1, GTF3C5, MIXL1, SLC12A2, DCAF4L1, CDC123, PLXNA1, LAS1L, PEX5, MMP17, AGER, UQCRH, CST3, VPS41, ZFP90, RAB21, UBE2D2, RPGR, FSD2, ZNF211, GPAA1, PMF1, PCMTD2, CDK6, EIF4A3, NUP205, CHMP6, DTD1, TNIP2, ZNF134, ELOVL1, PDRG1, CHST7, DEPDC4, ZNF438, STKLD1, VPS8, FGD1, SRR, HUWE1, CWF19L2, PANX1, MVK, CCT8, KBTBD3, HLA-A, NPHP4, SH3PXD2B, HIBCH, CACNA2D1, XPNPEP3, ZNF169, SLC18B1, TLN1, KMT2A, KAT5, PHF8, NLGN1, AKAP10, CENPT, DMKN, DDX49, MRPL48, TTC38, MPHOSPH6, CLPTM1, GALNT11, ATXN7L2, ATP1B1, GRPEL2, PEA15, NCOA6, INHBE, NGRN, SFMBT1, CYP39A1, C17orf58, ZNF20, SLC25A14, FKBP1A, ZNF182, CDC37L1, NAGLU, ZNF337, ZNF589, NHLRC3, RB1, FMC1-LUC7L2, NUP85, COPRS, DRP2, SHKBP1, VPS36, ZNF775, CORO2A, DYNLT3, ADPRM, DIP2A, LONRF2, KLHDC2, PMFBP1, ING1, TCIRG1, WDR46, TMCC2, TSPAN12, PLIN5, STK32C, BIRC5, PARP16, SMC3, NLRC5, PVRIG, ASNS, NUDT12, GK, SH3GLB2, ZNF503, POGLUT2, CREB3L2, NDUFAF3, PDCL3, ZHX1-C8orf76, FAM161A, MAP4K4, ACTR5, C16orf86, ZDHHC5, CFAP20, PHOSPHO1, MAP1S, NCAPH2, NTF4, TCEAL9, CLCNKA, GANAB, PAPLN, TOLLIP, G6PD, OLFML3, RALGAPB, RPGRIP1L, DHX40, CAPN12, SOX4, ZNF530, FRRS1, BNIP2, DNAJC24, DLG4, DCAF7, GOSR2, GPR37L1, ZNF805, KLHL13, KIF11, HMGN5, NAT9, EML6, METTL16, AVPI1, KLHDC8B, FGF8, ZC3H13, ZDHHC9, GMEB2, TTC32, PHF20L1, ATP11B, CNKSR3, SAPCD2, SLC39A6, COPG2, ZNF506, PPP4C, CCDC102A, CRHR1, SLC17A5, DNAJB2, CETN2, ARPC5L, UBE2V1, PNRC1, TFAP2A, LPIN3, METTL23, COLQ, SMN2, ZNF883, MRPS31, NARF, RNF157, ZSWIM7, GPATCH2L, ATG4D, FAXC, FHIT, ZNF276, CHST6, PINK1, TMEM109, RFC2, PEDS1, TMF1, FARP1, TTC31, OSGIN2, PUS10, THAP2, SSU72, SSH3, MELK, ATRN, NDUFB11, MED4, METAP1D, DDX27, PREPL, EFCAB14, MPDZ, RTL8C, MAB21L3, KLC2, KDM4D, FAM110A, ACP3, KCTD3, SCARF1, GRK5, MRPL33, CDK3, SDHAF2, TMEM230, MICU1, RNF103-CHMP3, SCMH1, AR, ARHGAP11B, ABHD10, DRC2, ATG14, EZH1, RNF114, MIDEAS, CXorf38, MOSPD1, KIAA1586, CERCAM, PPP1R15A, FDXACB1, WDR54, PRR7, CTBS, SCRIB, PRICKLE3, FAM234A, POGZ, HOXA13, TULP2, GRB14, ANKRD9, RNASEH2B, AP5S1, PTPDC1, ABHD16B, EFR3B, KCTD7, CDKN2D, SAXO6, GBP2, ADAM21, USP35, SIRT6, ZFP36L1, GTF3C6, GTF2IRD2B, KCNA7, TIMM10, EEF1AKMT1, SKIC3, GAL3ST4, ZNF484, ROBO3, LIG3, ZNF85, ANKRD45, CLCN2, CMTR2, MRPL42, RAPGEFL1, TMEM168, YWHAB, TMEM183A, ZFTRAF1, CCDC124, YBX2, PIGO, TSR2, ZNF319, SPEF2, SLC35A3, RP2, CYP2S1, PTPRZ1, HIKESHI, AFMID, SERINC5, PAIP2, DCK, CEP112, GID8, UNC45A, TBC1D15, TMX4, IQGAP3, CAMTA2, CENPE, SERP1, CHMP4B, UBA3, ZFC3H1, RBBP7, LGI3, ZCCHC7, PDCD7, TDRD3, NEFL, VPS29, ATXN7, YTHDF1, QSER1, FKBP7, KIF23, GP1BA, PAPOLG, THOC7, C11orf52, TMEM130, TMEM63B, PHF10, SLC25A53, BSG, APRT, SRCAP, ATOSA, BTK, ZHX1, ING3, SLC35C1, TTL, AATF, DNAJC4, NAA20, ARFGAP1, C1orf53, ADAMTS6, RTN4RL2, UBL7, ALG5, ALDH8A1, TMEM217, KHDRBS1, SSX2IP, POLR1F, RAE1, SLC68A1, SYNC, MAPRE3, CLPB, TMEM62, RAB3IP, ZBTB33, RPUSD1, GSS, PLEKHM1, FAM13A, OTUD5, PFDN4, GPR156, TMEM185B, FAM131A, DOK1, GLI1, NRROS, TMEM178A, SCAND1, MTCL3, CASKIN2, UPF1, ZNF101, EIF3F, LRRC37A3, RSKR, ARSK, SRM, MTG2, SNAI2, AGPAT1, C3orf62, SUV39H1, TRIM74, AP5Z1, NUDT19, ATP6AP2, ST13, PITPNM1, PTGER3, SPIN2B, H1-2, BTN2A2, THOP1, PRDX3, LUM, TUBG2, NCAM2, UBXN8, WASF1, SCART1, MED12, BCAT2, EN1, HSF2BP, MIB2, YIPF1, COG1, MMP23B, SPACDR, MICOS10-NBL1, ANKRD42, GPBP1L1, APEX2, NEK6, SAA2, RECQL5, GADD45A, DNMT1, NBR1, UBE2C, ACSF3, RGS5, CFAP36, MED23, CHRM4, ENPP3, MCF2, RPRD1B, DSTN, MMP11, SGSM2, MBTPS2, PPP1R13L, NLRP1, IRAK3, KIF13A, VGLL3, PNCK, OFD1, ABCA9, SPDYE5, CEMP1, PPAT, CCL28, STAC2, LRRC59, MAP3K6, SNAI1, CUEDC2, DKC1, SEZ6L2, HNRNPH2, ACTR10, ADAMTSL5, NUP54, GPLD1, UBE2R2, NUDT1, CCDC22, STAT4, IRAK1, PRRG2, FPGT-TNNI3K, ATP6V0E1, TAB3, PGAP2, SPTLC3, CLIC5, STAU1, OTX1, SNCG, NBPF3, RFX2, CENPU, WDR44, EXOC7, PPDPF, FGF12, ZNF165, COL4A1, COX4I1, NEK8, SMS, DCLK1, ZNF830, FCGRT, PTAFR, ISCA1, SOX12, CEP63, STK35, ANP32E, CEP170B, NDUFB6, RMC1, POLN, PLCD1, VAMP2, PLEKHG4B, TNFRSF10B, COMMD9, LATS1, CEACAM19, CBR4, MRPL38, HCN4, BCHE, TPTE, KIF18B, VIM, ZNF839, GRIN3B, TSSK4, ARHGEF2, ATP8A1, KIF3C, CCDC191, LYAR, SLC4A3, ARRDC1, SPTLC2, H2AZ1, COMT, POLR2J2, KATNAL2, TTI1, CCNO, ABCD2, CHMP3, DRC8, PRRG1, ZNF419, CHLSN, RPS17, CNPY3, TTC7B, ERI1, WDPCP, NRBP2, LIME1, GMPPB, RASA4B, ZNF175, IL18R1, DIS3L, STARD3, GAPVD1, COMMD7, C8orf76, POLDIP2, FGF5, CEP44, UBR7, ADAT1, PRR12, PRICKLE4, SHISAL2B, GJA5, HDHD3, GRHPR, TRIM61, SSR1, GYG1, TZMP1, MAP6, PTPRS, DISP1, EDEM2, EBP, PGAP3, SMPX, TRAPPC6A, PRR19, C1orf52, AP2A1, DUSP28, MAP3K20, FBXO32, IQCJ-SCHIP1, RBM5, RWDD2B, SETD3, ROGDI, NME4, COX18, PEX1, HELQ, RPN2, C11orf71, DNAJB11, BICDL1, RNF167, OLFML2A, MVD, MAFG, GRIPAP1, TMEM38A, EMC8, MFSD12, RDX, CDHR3, CTC1, ETNPPL, MAGEA2B, SPARC, TANC2, GSE1, TRIP6, SUPT4H1, PNPT1, UBALD1, TCF4, MOCS2, KDELR3, PTGDS, DOHH, EXOC8, SUGCT, FBXL16, HECTD1, EGF, LEMD2, REPS1, NCSTN, ARHGAP39, SLC30A1, PLGLB2, C11orf24, ZXDB, USP20, RTL8A, MRPL17, RAB26, SLC16A5, ARL6IP5, FAHD2B, MYL5, ARGFX, UBA1, RTF2, INPP1, WFIKKN2, POU3F2, PABPN1, NCBP3, TMEM163, LTBP3, NXT1, TCF24, MYH9, ABTB1, IQCH, TMEM107, NUAK2, PRR35, TRAPPC1, JMJD6, UBL4A, RAB27A, CD99, MEOX1, TXN2, MAPK10, SS18L1, CYP27B1, RABEP1, TST, ZFP41, FAM177A1, BAHCC1, CISH, OSBPL2, CHODL, TMEM160, PSMD3, GALC, HSPA8, DIAPH3, RABL6, PIGL, CYBB, NFS1, ABCC1, PJVK, YWHAZ, PFAS, HAAO, ATG4B, PRRT3, ANKRD13B, NUBPL, DTD2, COL4A5, UBALD2, GTF2H3, SLC25A21, ABCB6, RPS18, MRGPRX3, GARIN1A, POLR2J3, PNISR, ZNF317, SCG3, EPHA10, FAABTP, NR3C2, WBP1, CNP, PSMD12, PRPF8, OSER1, TAX1BP1, PHACTR2, YIPF6, DTNB, RTL6, RPL34, ZNF652, SH3YL1, COQ8A, H2AC25, DCTN1, GPANK1, DOK7, CBY1, GLIPR1L2, PDK2, MAFK, MAGEF1, ANKRD18B, NOL11, DNAJA1, CASP10, MLC1, HDAC6, SECISBP2, MAP9, EXOSC2, IL13RA1, CD302, CASK, RIOK3, GLS, ANKHD1-EIF4EBP3, MCM9, UFC1, RPL10A, TTC33, CPOX, CCDC85B, JADE3, POMK, RPL22L1, CLYBL, SLC35H1, TAS2R5, NOTCH2, ELL, ZNF253, PLTP, ARHGEF18, NEK10, PRMT2, NDUFA8, FICD, BRME1, PSPC1, MIMS2, SNAPC3, HDGFL3, MKKS, ZNF845, POLR2G, GPC1, PRAP1, C1QL4, NCK1, SLC1A4, NONO, MRPS11, PPM1A, NPDC1, CCNQ, METTL22, WDR83, PREX1, MAP2K1, MATR3, OSTF1, SUPT3H, PPM1J, CNEP1R1, TOP1, UBQLN2, GPR85, FANCA, MAGI1, PDGFRA, ELAVL2, PSMD14, TCFL5, GPC6, TMEM42, NT5C1A, APOOL, TRPC4AP, PSIP1, FAM110C, ARHGEF9, MOB1A, CGB1, KLHL11, PGR, POMT1, CCNT1, PPM1M, NXPH4, TSR3, TOMM5, CHD6, DENND11, BEND6, SLC9B2, BNC1, STX16, SLC33A1, SLC7A6OS, RPL13A, SLC16A14, CNN2, DVL3, WDR6, FOXO3, CENPA, PIK3CD, DAPK2, CNTRL, KBTBD4, KCTD5, USP48, UBE2M, ELFN1, SLC46A1, H2AC18, ACP7, MAGEA9, ARHGEF1, PCDH11X, STEEP1, APC2, NOL7, SAMD4A, ZNF219, ALKBH2, NSDHL, SAT1, CCSER1, TMEM74, UBE2E2, PPP2R5D, ERC2, MTA3, MAGEA11, GDPD5, GCSAM, MYH11, ZBTB12, KISS1R, ZNF674, MAU2, OCRL, FAM174C, CACYBP, PRSS16, GOLGA6L22, NACC2, CERKL, LUC7L2, PPIL3, TARS2, MARCKS, CCNL1, ACOX1, LRRC49, BRWD1, RIC8B, RPS21, FNDC3A, TF, NIPSNAP3A, TMEM141, TCEAL7, SLC26A4, ZMYM3, ASGR1, ADCY10, PLD2, SMIM20, UBAP1, ITCH, AFG1L, CHEK1, SEC31A, PCK2, CACNA1B, UCHL3, NCOR1, XKR5, ZNF550, ERCC8, LRRC7, ABTB2, CDK5RAP1, ERBB3, SORBS1, CARD9, CLDN6, RALY, RPS14, HASPIN, MAP3K9, RMDN2, CEP250, RPL6, RPL3, MAML2, RFC3, NANP, UNC13A, ADHFE1, PRKAR1A, GADD45B, ELMO2, LATS2, ERN1, SLC5A10, ESCO2, PSMF1, ACP2, CHRM3, HSD17B10, SYT17, NFE2, CCNI2, ZNF239, CCDC71, EML1, PARVA, FBXO21, SLC2A6, CHRNA10, MOCS3, F8, TCHP, RPL36A-HNRNPH2, CSGALNACT2, INTS7, HADH, UGDH, ITFG2, CD83, TSEN54, PYGM, MED26, SYT12, BRSK2, CARNMT1, SERINC3, SPATA2, MRO, SCYL2, USO1, TMEM169, PHF14, ARMCX5, SHB, SLC9A6, MAX, SPOCK3, IDS, C18orf32, RNF19B, GNAI1, HMBS, FBL, DYNLRB1, BCAP31, EED, ZNF483, EIF1, NUCKS1, FGD6, NTAN1, BHLHE22, ZNF519, BIVM, MID1, B3GNT8, ENDOG, MAP1B, GNA13, LAMP2, DCAF4, PHC3, HSP90B1, SMARCA2, CLEC4F, TMEM53, DCAF5, LUZP2, SCLT1, RAB29, SOX15, YJU2B, SLC25A24, RBM44, SLC25A30, CRYBG2, MAPRE1, TTPAL, HTATIP2, ARHGEF12, UQCC1, TMEM31, BATF2, NDUFAF2, DORIP1, RAD17, VWA7, AIF1L, ETS2, VEGFA, TCAF1, CACNG8, PDCD2L, MCM3, NEMP1, CRIP3, MRPL53, MRPS7, BCAS4, SERINC1, WDR45, ULBP1, MAP6D1, TPX2, KIF4A, CSE1L, ZDHHC7, TOM1L2, SIRT1, ARHGEF11, SYT9, AUH, MACIR, SAAL1, POPDC2, DBNDD1, UNC5A, SRGAP2B, EIF2B1, BECN1, RBM10, EBNA1BP2, IGBP1, KITLG, ZNF814, MKRN3, ZNF71, CCDC125, ANGPT1, RAD50, ZCRB1, GXYLT2, ACTL8, RNASEH2A, PHOSPHO2-KLHL23, SEC14L1, ATP11C, APOM, H2AC19, KPNA1, DET1, ALDH18A1, PRDM5, SLC5A12, RAD51AP1, AHCY, CENPS-CORT, PDHB, THOC3, RRP36, ADRM1, SHC1, GPKOW, POU2AF1, OGT, CIAO2A, HNRNPL, HDAC5, ZDHHC23, CLUH, BMP6, OXGR1, PODNL1, FGFR4, PGM2L1, SFT2D1, ARC, ZC2HC1A, HHIPL2, CRMP1, PDE7B, FABP3, ANKEF1, CDAN1, MREG, RALYL, PPP1R3F, ALDH7A1, FBXW11, GAPDHS, TRMU, KDM1B, DNAJC5, RPL24, TRPC4, RLIM, RRAGB

Column: oncotarget-09-36273-s002.docx-0-Gene_ID
Caption: and 3B. For a selection of highly regulated, mutual and variant- specific transcripts, see **Supplementary Table 1A–1F**
Genes (45): WNT11, SOX5, ESRRB, TWIST2, AKT3, IGFBP2, WNT5B, HEYL, CXCR4, SIM1, HES5, ABCB1, HEY2, MSI1, LAMA1, HS6ST2, ID4, SALL2, FGFR3, BMP7, SNAI3, ERBB4, RET, MMP2, SOX6, NOTCH3, DAPK1, ABCG2, IGF1R, SMAD7, ALX4, KIT, GLI2, STAT5B, CAMK2N1, PDX1, VANGL2, KLF15, ROR2, DACH1, FXYD6, FGFR2, MAFB, EN2, FOXF1

Column: oncotarget-09-36273-s002.docx-1-GeneID
Caption: and 3B. For a selection of highly regulated, mutual and variant- specific transcripts, see **Supplementary Table 1A–1F**
Genes (23): C19orf33, SIRPB1, FLG, SLC22A3, CGAS, ABHD14A-ACY1, RP1, PLEK2, SUSD3, SCEL, KRT86, OAS1, GJB3, ARHGEF35, CTHRC1, CACNA1A, MGMT, PCDHAC2, SPINK5, ZNF334, PCDHA13, SDR16C5, ONECUT3

Column: oncotarget-09-36273-s002.docx-2-Gene_ID
Caption: and 3B. For a selection of highly regulated, mutual and variant- specific transcripts, see **Supplementary Table 1A–1F**
Genes (29): BHLHE22, MAGEA9, HAAO, OLFML3, MAGEA2B, CRIP3, NTF4, TCF24, HCN4, WFIKKN2, CHODL, CRHR1, NT5C1A, OXGR1, ALDH8A1, TCEAL7, SHISAL2B, CGB1, HBQ1, KISS1R, TF, NRROS, CLEC4F, PRR35, CACNA1B, CCKBR, PRAP1, PLGLB2, CDK15

Column: oncotarget-09-36273-s002.docx-3-Gene_ID
Caption: and 3B. For a selection of highly regulated, mutual and variant- specific transcripts, see **Supplementary Table 1A–1F**
Genes (26): SYT17, SAT1, NEFL, CASP10, IL18R1, CCDC22, HSD17B10, PRRG1, H2AC25, SYT9, ZNF883, C11orf52, LONRF2, EN1, PLGLB1, SLC16A14, ZNF85, GADD45B, ACTL8, ZMYM3, AR, C18orf32, PCDHB2, SAA1, CRMP1, SPOCK3

Column: oncotarget-09-36273-s002.docx-4-Gene_ID
Caption: and 3B. For a selection of highly regulated, mutual and variant- specific transcripts, see **Supplementary Table 1A–1F**
Genes (28): IRAG1, USP51, PLPP4, BARX1, FOXI3, NPTX2, GFRA2, SLC6A17, SYT14, IGSF1, ADAMTS5, FLI1, RXRG, GSC, CHRDL1, BAALC, SLC6A11, RGS6, PDGFD, GPR27, ARMCX2, PTCHD4, TLX3, PLXNA4, PRKCB, PRIMA1, MAGEB2, TMEM179

Column: oncotarget-09-36273-s002.docx-5-Gene_ID
Caption: and 3B. For a selection of highly regulated, mutual and variant- specific transcripts, see **Supplementary Table 1A–1F**
Genes (27): ACY1, IFRD2, KLHL31, PHF11, PLSCR3, POF1B, GTF2I, TJP3, CCDC7, GTF2IRD2, GPER1, ATP8B3, HYAL2, DNAJC5G, DMGDH, PHF7, JMJD7-PLA2G4B, MELTF, LRRCC1, ASB14, PDE3A, TMEM225B, B3GNT9, HSPA6, GABRB3, RPL35A, GAS2L1
